Paper: PMC9390483
Source: Rummagene, which extracts columns of genes from supplementary tables. Genes are given as human symbols even where the study used another organism, and not in the table's order.

Column: Table_3.XLSX-Imputed_variant-Associated_Gene
Caption: Click here for additional data file
Genes (6): CCHCR1, CEP128, CTLA4, HLA-C, MICA, TSHR

Column: fmed-09-830621.nxml--Unnamed_5; Table_1.XLSX-工作表1_2-Unnamed_2; Table_1.XLSX-Table_2-0-Unnamed_11; Table_1.XLSX-Table_2-Unnamed_11
Caption: our study have all been considered in the involvement of disease in previous studies (**Table 2**)  Lead SNPs from the discovery- and replication-analysisCTLA4HCP5HLA-BPOU5F1CCHCR1HLA-DRAHLA-DRB9TSHRRPL17P3CEP128
Genes (7): CCHCR1, CEP128, CTLA4, HLA-B, HLA-DRA, POU5F1, TSHR

Column: Table_1.XLSX-工作表1_1-Unnamed_0
Caption: Click here for additional data file
Genes (17): ABCF1, ATAT1, C6orf15, CCHCR1, CDSN, CEP128, CTLA4, DHX16, FLOT1, HLA-B, HLA-DRA, LST1, MUC22, MUCL3, POU5F1, PPP1R10, TSHR
